Paper: PMC3500187
Source: Rummagene, which extracts columns of genes from supplementary tables. Genes are given as human symbols even where the study used another organism, and not in the table's order.

Column: 1479-7364-4-1-43.nxml--Gene_name
Caption: diverse group of multi-domain transmembrane and secreted proteins with varied biological functions. To date, **2**  Human ADAMTS genes, as listed in the HGNC databaseADAMTS1ADAMTS2ADAMTS3ADAMTS4ADAMTS5ADAMTS6ADAMTS7ADAMTS8ADAMTS9ADAMTS10ADAMTS12ADAMTS13ADAMTS14ADAMTS15ADAMTS16ADAMTS17ADAMTS18ADAMTS19ADAMTS20ADAMTSL1ADAMTSL2ADAMTSL3ADAMTSL4ADAMTSL5
Genes (24): ADAMTS1 ADAMTS10 ADAMTS12 ADAMTS13 ADAMTS14 ADAMTS15 ADAMTS16 ADAMTS17 ADAMTS18 ADAMTS19 ADAMTS2 ADAMTS20 ADAMTS3 ADAMTS4 ADAMTS5 ADAMTS6 ADAMTS7 ADAMTS8 ADAMTS9 ADAMTSL1 ADAMTSL2 ADAMTSL3 ADAMTSL4 ADAMTSL5
